Paper: PMC11130542
Gene lists read by software from the paper's tables and supplementary files (Rummagene). Names were converted to human gene symbols, whatever the organism studied; row order is not kept.

Column: bsr-44-bsr20231964.nxml-Table_1-Genes_of_interest
Genes (11): E2F1, E2F2, GAPDH, ITGA1, MYC, NFKB1, NFKB2, NOTCH1, NOTCH2, PROM1, TWIST1
